Source: Rummagene, which extracts columns of genes from supplementary tables. Genes are given as human symbols even where the study used another organism, and not in the table's order.

Genes (121): PSTPIP2 IFIH1 PLSCR1 TRIM6 C3AR1 CMPK2 IFI44L EEF2 IFITM3 C1QB TNFAIP6 NOP53 NEXN MTHFD2 ZBP1 TRIM5 MEF2D EIF3F XAF1 H2AJ HERC6 MT1A SAMD9 ID3 SQOR KCTD14 IFITM1 ETV7 BATF2 IL1RN LAP3 IFIT1 TOR1B IFIT3 HERC5 IFI6 VPS51 RPL4 SHISA5 SERPING1 EPSTI1 EIF3L RSAD2 NTNG2 MS4A4A MX1 CASP1 FRMD3 SAT1 MXD4 ANKRD22 IRF7 HELZ2 RPS3 H2BC5 NCOA7 CEACAM1 OASL TCN2 H4C8 DHRS9 AIM2 LHFPL2 IFI27 LY6E ABCA1 TNFSF13B PLAC8 SEPTIN4 SIGLEC1 CERK GNG5 FBL MR1 TDRD7 IFI44 H2AC21 H2AC20 IFIT5 USP18 EIF4B GPD2 SCARB2 RNASE2 TAP1 NT5C3A FBXO6 SCO2 TIMM10 AKIRIN2 LMNB1 PARP9 ISG15 DDX60L IFI35 DRAP1 SPATS2L MT1G EEF1G GALM EIF2AK2 GADD45B GPR84 DYNLT1 QARS1 OTOF TRIM22 H2AC18 DHX58 DDX60 TNFSF10 RGL1 SAMD9L OAS2 ACOT9 GBP1 OAS3 IFI16 LGALS3BP OAS1 RTP4
Column: mmc8.xlsx-genes_for_flu_vs_healthy-SYMBOL
Caption: of 124 differentially expressed candidate genes (data accessions in Table S5; gene IDs in **Table S6**)  Table S6. Candidate influenza signature genes, related to Figure 6

Genes (171): RBM43 ADA2 GRN ARHGEF3 LIMS2 MT2A NOTCH2 ANAPC15 IFI44 TCN2 FUCA1 OAS3 HMOX1 HSH2D MRPL11 RPL4 MLEC ALDH3B1 PSAP ADAR SRGAP2 NME1 IFI44L HELZ2 NAGK RCBTB2 PATL1 NEXN RPL3 TMEM45B CDC26 ITGAL SYTL3 STAT1 FGL2 RPS3 TXNIP PRXL2C RNF114 TRIM22 KCTD14 DNASE2 TTYH3 HMGA1 TBC1D2 HESX1 EIF2AK2 AKR7A2 ADCY7 NRIP1 VSIG10L HCAR2 TSTD1 ERN1 AGRN SLC20A1 LY6E DRAP1 MARCKS TRAPPC6A JAK2 CNFN RPS4X USF2 IL12RB1 RRAS CHST12 SCIMP TMEM51 TRIM26 DDX60 C1QC TM9SF4 ANKFY1 RPL13 OASL SHISA5 MGAM RNF19B LTA4H CPEB3 APOL3 ACP2 MX2 LAMP3 POLDIP3 GRAMD1B FHIT SHFL RABEPK IFI6 JUP ANKIB1 OTOF LGALS9 PLD3 PLIN2 CD300A TNK2 CMTR1 STAB1 ZNG1B TENT5A USP18 HLA-F SPPL2A GPR180 OR52K2 MICAL2 KCNMB1 TMEM179B CMPK2 SPG11 EMP3 SIGLEC1 RPL10A NCLN RPL14 SPON2 P2RX4 PDK4 SCLT1 UNC93B1 RPL8 EHD4 PHB2 MSL1 HPS6 DSC2 FBL IER5 SLC15A4 RPL29 CASP1 CMKLR1 SLC27A3 STN1 TMEM255A OGFR MGAT1 C1QB KIR2DL4 TNFSF10 H4C8 RAB8A SPATS2L IFI35 POLD2 RPS16 C1orf174 GORASP1 UBE2E1 CHST7 TYMP RPL10 TMEM50A GLB1 SYNGR2 FXYD6 NSMCE1 PRR13 MYD88 GABARAPL2 HCCS UXT IMPDH2 RGL1 CCNK PTPRK ARHGAP23 HERC6
Column: mmc8.xlsx-genes_for_flu_vs_non-flu_viruse-SYMBOL
Caption: of 124 differentially expressed candidate genes (data accessions in Table S5; gene IDs in **Table S6**)  Table S6. Candidate influenza signature genes, related to Figure 6

Paper: PMC9768893
